Paper: PMC5608858
Gene lists read by software from the paper's tables and supplementary files (Rummagene). Names were converted to human gene symbols, whatever the organism studied; row order is not kept.

Column: 41598_2017_Article_9714.nxml--PROTEIN
Caption: to disease whose prionogenic properties have not been reported before: DDX5, EYA1, ILF3, MED15, NCOA**2**  Selected human PrLD amyloid cores. For each PrLD-containing protein it is shown its Uniprot ID, its 21 residues-long amyloid core, the pWALTZ score for this protein region and its Q/N/S/G contentDDX5EYA1ILF3MED15NCOA2PHC1TIA1
Genes (7): TIA1, NCOA2, DDX5, ILF3, MED15, PHC1, EYA1
